Paper: PMC11632998
Gene lists read by software from the paper's tables and supplementary files (Rummagene). Names were converted to human gene symbols, whatever the organism studied; row order is not kept.

Column: jcav15p6570.nxml-Table_1-Marker
Genes (6): ABCG2, ALCAM, CD24, CD44, PROM1, TMPRSS2
